Source: Rummagene, which extracts columns of genes from supplementary tables. Genes are given as human symbols even where the study used another organism, and not in the table's order.

Genes (758): MFAP2, YIPF5, VTN, ISLR, SORBS3, FBXL7, ARL1, RCBTB2, CACNG7, SCGB3A1, JAM2, LCP2, SMIM3, MEIS2, SNTB1, MSN, SMOC1, EMILIN1, CYP7B1, FLT3LG, GLI1, MRC1, CREB5, SUSD2, RIPOR1, MEDAG, CACNA1D, MMP19, CPA6, PCOLCE, KLHL4, SYDE1, LRRC17, TRAPPC2, SVEP1, SCN7A, AOAH, MEF2C, TSPAN9, ATP2B4, SEMA3F, ADAP2, PITPNM2, ITGAX, MOSMO, DGKB, GREM2, MGP, TGFBR3, PCDH7, FAM13C, PRRT2, EDNRA, CXCL12, TACR2, MYL4, POFUT3, MCHR1, OSMR, PCSK6, IFITM1, SH2D3C, NCAM1, THBD, VIM, CALCRL, TRPS1, LAMC1, MAP7D1, P3H3, GGTA1, SLC9A9, RUNX2, DLC1, ITGA5, SERPING1, SMTN, IGSF10, CADM3, CCDC3, ADGRE1, PLOD2, TIMP2, ABCA9, CFP, KDR, LAYN, EHD3, S1PR3, CPT1C, SDC3, DDAH2, FLT3, RARRES2, GIPC3, CNN1, ITGB1, SSC5D, EFEMP2, RHOJ, GPX8, CD68, CSF1R, NFIC, FMNL2, MS4A4A, ACKR5, PLXDC1, MARVELD1, ANXA5, CFAP69, SNAI2, IFITM3, ARHGAP10, MPDZ, CRIP2, SLC25A4, CLEC1A, LEPR, ENTPD1, FGF10, MXRA7, DTX3, PPP1R18, FXYD5, TFEC, ADGRF5, LILRA5, IFNAR2, MYH11, HSPG2, WNT5A, GPR161, PLEKHO2, CDH11, PDE1B, CHSY3, TTC28, NPNT, FERMT2, P4HB, SHANK3, GASK1B, ACTA2, OGN, BMP6, CDH19, TIFAB, HHIPL1, OLFML2B, IFITM2, MSRB3, FAM171B, GLP2R, C1QTNF1, ITGA1, VCAN, UTRN, PLXDC2, ABI3BP, ADAMDEC1, HGF, GALNT15, FNDC4, COL1A2, FLT1, GRAMD1A, LAMA4, HEY2, AMOTL1, CEP85L, EMID1, FCER1G, HTRA3, HRCT1, IRAK3, NUMBL, FLNC, PLS3, HIC1, GREM1, SFRP1, TMEM176B, EYA4, GJA1, LMOD1, ARHGAP31, DTNA, TENM3, ETS1, GPIHBP1, VWA1, RAMP2, PDGFRA, PRKAR1A, COL5A1, MMP13, TGFB1, EFEMP1, CRISPLD2, CAVIN1, MN1, RORA, NTF3, PXDN, RASGRP3, SEMA3A, COL27A1, EVC, IL6R, SEMA4C, USHBP1, AFF3, COL6A3, TACC1, PECAM1, FCGR2B, PEAK1, ACVRL1, COLEC12, OTULINL, ARHGEF25, CALHM2, IKBIP, LAIR1, SGCE, CHL1, ADAMTS10, GALNT2, CDH13, VAMP5, TUBB6, ADGRL3, MYO1F, PDE7B, HCAR1, LOXL2, BMP5, SPON2, PROCR, DNM1, GPM6B, SEMA7A, CCM2L, SULF1, PIP4K2A, MDFIC, ABI2, HECTD2, TNFRSF17, RASIP1, CYYR1, NRG1, ENPP2, ELK3, SYNGAP1, NHERF2, ITPR1, TMEM154, P2RY14, STAB1, P3H2, ARHGAP28, CDH5, GUCY1B1, FAT4, EMCN, ITGB2, ARHGEF15, NAV1, HMCN2, CD93, GEM, TGFBR2, TGFB1I1, BDKRB2, FXYD1, GPX3, GLI3, SLC11A1, ECM1, MYH10, TSHZ3, MXRA8, MMP2, AGTPBP1, ADGRG6, RNASE6, TRAM1, KLHL23, DPYSL2, PYGM, MAMDC2, PRKG1, CMTM3, PLEKHO1, CAV2, PTPN14, FZD1, EGFL7, SERPINH1, S1PR1, ROBO4, ADGRL4, PLA2R1, TAGLN, CLEC3B, ESM1, GUCY1A1, PREX2, BGN, NPR2, FMO2, SGCB, TNXB, PTGS2, FBLN5, ADAMTSL2, GPR4, JAM3, PKNOX2, FILIP1, ADAM23, APLNR, LIMS2, ARHGAP22, P2RY13, ADAMTS2, C1QA, ANTXR1, ADGRA2, DDR2, FGD5, COL5A2, PRICKLE2, NPR1, PLP1, DAB2, SDK1, RELN, FLT4, HDAC7, PLVAP, LYVE1, PTGER1, GGT5, GNB4, SRPX2, ADAM19, PLD2, CNN2, PLEKHH2, CCDC141, RAB3IL1, PRELP, TSPAN4, HLF, GYPC, PID1, EHD2, ID4, SMARCD3, CNTLN, TM4SF1, LRRC8C, CXCL13, MMRN2, CCDC80, ZC3H12B, CNRIP1, ANGPTL2, KCNJ8, TNC, PRR16, ADAMTSL1, GLIS2, LRRC7, ZC4H2, SCUBE1, LOX, NFATC4, RGL1, ATP10D, TNFAIP2, MCAM, LTBP1, CEP170, ZNF423, NUCB2, JDP2, EFCC1, DNASE1L3, TM6SF1, GPR155, ATP1A2, PITX1, LMCD1, SHE, TRIL, MR1, RBPMS, PARD6G, FKBP10, ITGB3, ESAM, NR2F6, PCP4L1, KANK3, MTSS2, NDST3, TMEM119, MITF, CHRDL1, MUSK, DMXL2, SLCO2B1, CCDC85A, HEY1, RASSF2, STARD8, CD33, FZD4, CSF2RB, CAVIN3, DENND2A, IGF1, FIBIN, ARAP3, RGS10, MYO5A, SNX32, PLA2G7, PLD4, MEIS1, WDFY4, HECW2, ARHGEF17, PAPPA, HPSE, SNCAIP, ECM2, IRAG1, NID1, SGIP1, ADCY5, CPED1, ENPP1, ADCY4, NAB2, TGFB3, HSPA12B, C1QTNF3, ZC3H12C, TRAM2, TSPAN2, COL15A1, PLPP1, ST8SIA4, ITGA9, KCNMB1, LDB2, DCHS1, PLPP3, FLI1, FHL5, TWSG1, FZD2, FGF7, TPST1, CPXM2, COL12A1, GJC1, TMEM255B, SATB1, KCNN3, CRYAB, NRG2, FOXF2, LGALS1, PGM5, PODXL, NCKAP1L, MAML2, FLNA, COL6A1, LAMA2, CYTH3, BNIP2, NTNG2, POSTN, CHST15, C1QB, CKB, TIMP3, COL4A2, DKK3, PARVB, PCDH9, EBF1, VCAM1, TRPV4, TMEM47, TRIM35, ADGRG3, PMEPA1, ABCE1, TPM2, CCN2, TMTC1, PTGS1, ITGA11, ZFP57, MYL9, RSPO3, ACKR3, ICAM1, COLGALT2, AXL, IGFBP3, HSD11B1, TLN1, CASP12, ST8SIA6, AKAP12, SPRY4, LHFPL6, FNDC1, ARHGAP23, HTRA1, FADS1, TMEM204, PDE1A, TMEM88, CCDC88A, ZFPM2, TMEM165, BCAM, GPC6, PTPRB, ATOSA, PLXND1, PLEK, PDLIM3, REM1, LGI4, FSTL1, GPRC5B, ZCCHC24, ADAMTS1, SIRPA, PLTP, PLAU, ASB2, TMEM176A, CCBE1, CALD1, CCL11, PRKD1, IGSF6, PTP4A3, CCL8, DAAM2, SSPN, CLEC7A, F2R, OLFML3, TYROBP, TEK, PAPLN, MMRN1, FBLN7, FN1, AKT3, IGFBP7, JCHAIN, LSP1, RBP4, SRGN, CSRP1, SLC43A3, CLIP3, COL4A1, TRIM47, TNS1, DENND5A, PIK3R6, MFAP4, DNM3, ABCC9, NOTCH3, DOCK10, OLFM1, PEAR1, CD4, CHST2, PTCH1, NUDC, CHRNB1, SLA, LIX1L, ZEB2, FGF2, FBLN1, GUCY1A2, FOXF1, EPN2, ACKR1, RASA3, CYS1, CSF1, P2RY12, WFDC1, LTBP4, TRIM3, GPR65, CYSLTR2, DCLK2, PDGFRB, SLITRK6, FYN, ART3, EMP3, NEGR1, TBX2, DOCK4, TCF21, PODN, PLCB1, PDE4B, SLCO3A1, CYBRD1, ARHGEF10, ATP8B2, GLIPR1, MAB21L2, RECK, SYNPO2, CAVIN2, PRICKLE1, ITPKB, MS4A14, LAMA5, CALHM5, COL1A1, MRC2, LAMB2, MAN2A2, NRP1, SYNE1, PTGIS, ITGA4, TLR8, ANXA6, LRRK1, ERG, ANK2, H6PD, ARRB2, FSCN1, ROBO1, CD300LG, ST3GAL2, SGCD, IGFBP5, KCNA1, NTN1, PCED1B, COL3A1, ACTN1, CD53, EDNRB, GRB10, BICC1, IL6ST, COL6A2, MAPK12, NISCH, CP, CMKLR1, HAPLN1, CD200, ECSCR, CAV1, FBN1, MYOCD, STARD9, DPT, TRPV2, SFXN4, PDPN, BMP7, C5AR1, LAMB1, PITPNC1, HEG1, AHI1, EXOC3L2, CSTF2, PATZ1, QKI, RGS5, SPARC, ENG, DYSF, ADCY7, ARHGEF6, C1QC, TBXAS1, LUM, COL18A1, WWTR1, CSGALNACT1, TRIB2, IL1R1, ZEB1, WNT2B, ARHGAP6, SOX18, RCN3, RAB34, GABBR1, GPR146, ADGRL1, ASPN, APOE, CLDN5, SCARF2, NOVA1, CADM2, PALMD, TLR7, TIE1, RNF144B, CAP2, TGM2, TGFB2, CYGB, THBS3, GNAI1, GRK5, DSE, EDIL3, GRIA3, PARP8, ATP1B2, LRRC32, SLC12A4, FGFR1, PTPRM, SPARCL1, TMEM123, TCF4, MUSTN1, LTBP3, NKX2-3, LIFR, BMP4, CYBB
Column: aging-10-101439-s005.xlsx-correlations-Gene
Caption: e.g. Cdh11, Fn1, Zeb1, Zeb2, Vim, Vtn and Fgfr1, amongst others (Figure 3 and **Data set S3**)

Paper: PMC5990381
